Paper: PMC8708646
Source: Rummagene, which extracts columns of genes from supplementary tables. Genes are given as human symbols even where the study used another organism, and not in the table's order.

Column: ijms-22-13333.nxml--Fucosyltransferase
Caption: FUT has been reported to play a significant role in various types of cancers (**Table 1**)  Biological function of fucosyltransferasesFUT1FUT2FUT3FUT4FUT5FUT6FUT7FUT8FUT9FUT10FUT11
Genes (11): FUT1, FUT2, FUT3, FUT4, FUT5, FUT6, FUT7, FUT8, FUT9, POFUT3, POFUT4
